Paper: PMC9314400 (part 5 of 19)
Source: Rummagene, which extracts columns of genes from supplementary tables. Genes are given as human symbols even where the study used another organism, and not in the table's order.

Column: 41467_2022_31950_MOESM14_ESM.csv--gene
Caption: (Fig. 4a). Even though all four subclusters showed a high level of ACTA2 and MYH**11**  Supplementary Dataset 11
Genes (1724): A2M, A4GALT, ABCA6, ABCA8, ABCA9, ABCC9, ABHD2, ABI3BP, ABLIM1, ABR, ACADVL, ACAN, ACKR3, ACTA2, ACTB, ACTC1, ACTG2, ACTN1, ACTN4, ACTR3, ACVRL1, ADAM22, ADAMTS1, ADAMTS5, ADAMTSL4, ADCY3, ADCY5, ADD3, ADGRA2, ADGRF5, ADGRL2, ADH1B, ADH1C, ADIRF, ADISSP, ADM, ADRA1D, ADRA2A, ADRA2C, ADRM1, AEBP1, AFF3, AGT, AHNAK, AHNAK2, AHR, AIF1L, AK1, AKAP1, AKAP12, AKAP6, AKAP9, AKR1B1, AKR1C1, AKR1C2, AKR1C3, ALDH1A1, ALDH1A3, ALDH1B1, ALDH2, ALDH3A2, ALDOA, AMIGO2, AMOTL2, AMPH, ANAPC16, ANG, ANGPT1, ANGPT2, ANGPTL1, ANGPTL2, ANK2, ANKH, ANKIB1, ANKRD28, ANKRD35, ANPEP, ANTXR2, ANXA1, ANXA2, ANXA5, ANXA6, AOC3, AOX1, AP2B1, APBB2, APCDD1, APLP2, APOC1, APOD, APOE, APOL1, APOLD1, APP, AQP1, AR, ARHGAP15, ARHGAP18, ARHGAP29, ARHGAP42, ARHGAP5, ARHGAP6, ARHGDIB, ARHGEF10, ARHGEF10L, ARHGEF2, ARHGEF6, ARHGEF7, ARID1B, ARL2, ARL4A, ARL4D, ARL6IP5, ARPC1A, ARPC1B, ARPC2, ARPC5, ARRDC3, ARSA, ASAP2, ASPN, ASS1, ATAD2, ATF3, ATP10A, ATP1A1, ATP1B1, ATP2A2, ATP2B1, ATP2B4, ATP5F1A, ATP5F1B, ATP5F1D, ATP5F1E, ATP5MC3, ATP5MG, ATP5MJ, ATP5MK, ATP5PF, ATP5PO, ATP6V0E1, ATP8B1, AUTS2, AVPR1A, B2M, B3GNT2, BAG1, BAG2, BCAM, BCL2, BDH2, BEX3, BEX4, BGN, BHLHE40, BHLHE41, BICC1, BIN1, BLTP1, BLVRB, BMP4, BMP5, BMPR2, BNC2, BOC, BPTF, BRD10, BRI3, BSG, BST2, BTC, BTF3, BTG1, BTG2, BUB3, C11orf96, C12orf57, C12orf75, C14orf180, C16orf89, C17orf58, C1GALT1C1, C1QTNF2, C1QTNF7, C1R, C1S, C1orf21, C3, C5orf15, C5orf24, C6orf89, CA3, CA4, CABIN1, CADM1, CALM1, CALM2, CALM3, CALR, CAMK2D, CAMK2G, CAMK2N1, CAMTA1, CAP1, CAP2, CAPG, CAPNS1, CAPS, CAPZA2, CARHSP1, CASQ2, CAST, CAV1, CAV2, CAVIN1, CAVIN2, CAVIN3, CBR3, CCDC102B, CCDC107, CCDC149, CCDC3, CCDC69, CCDC8, CCDC80, CCL19, CCL2, CCL21, CCL26, CCN1, CCN2, CCN5, CCND1, CCND2, CCNG2, CCNI, CCPG1, CD151, CD164, CD248, CD302, CD34, CD44, CD46, CD47, CD55, CD59, CD63, CD74, CD79B, CD81, CD82, CD9, CD99, CDC42EP3, CDC42EP4, CDC42EP5, CDH11, CDH3, CDH6, CDIPT, CDK2AP2, CDK6, CDKN1A, CDKN1C, CDO1, CDS2, CEBPA, CEBPB, CEBPD, CELF2, CES1, CETN2, CFD, CFH, CFL2, CFLAR, CHCHD10, CHLSN, CHMP4B, CHORDC1, CHRDL1, CHST15, CHSY1, CHURC1, CIB1, CIB2, CILP, CISD1, CIZ1, CKB, CKMT2, CKS1B, CLASP2, CLEC11A, CLIC2, CLIC4, CLIC5, CLIP1, CLMN, CLMP, CLSTN1, CLSTN2, CLTB, CLTC, CLU, CMBL, CMKLR1, CMTM3, CNFN, CNN1, CNN3, CNNM2, CNOT12, CNTN4, COBLL1, COL12A1, COL14A1, COL15A1, COL16A1, COL18A1, COL1A1, COL1A2, COL21A1, COL27A1, COL3A1, COL4A1, COL4A2, COL4A5, COL4A6, COL5A2, COL5A3, COL6A1, COL6A2, COL6A3, COLEC11, COLEC12, COMP, COPRS, COPZ2, CORO1C, COX14, COX17, COX20, COX4I2, COX5B, COX6C, COX7A1, COX7A2, COX7B, COX7C, COX8A, COXFA4, COXFA4L2, CPAMD8, CPAP, CPE, CPED1, CPM, CPNE2, CPQ, CPSF6, CPVL, CPXM2, CRABP2, CREB3L2, CRIM1, CRIP1, CRIP2, CRISPLD2, CRLF1, CRTC3, CRYAB, CSDC2, CSDE1, CSF1, CSGALNACT1, CSPG4, CSRNP3, CSRP1, CSRP2, CST3, CSTB, CTBP2, CTDSPL, CTHRC1, CTNNB1, CTSB, CTSC, CTSD, CTSF, CTSH, CTSK, CTSO, CTSZ, CTTNBP2, CTXN1, CUL4B, CX3CL1, CXCL12, CXCL14, CXXC5, CYB5R3, CYBA, CYBRD1, CYFIP2, CYGB, CYP1B1, CYP20A1, CYP4B1, CYSTM1, CYTL1, DAAM1, DAB2, DACT3, DAPK3, DBI, DCLK1, DCN, DDAH2, DDIT4, DDR2, DDX5, DDX50, DECR1, DEFB1, DENND2A, DENND2B, DEPP1, DES, DESI2, DEXI, DGKG, DGKH, DHRS3, DHRS7, DIO2, DIRAS3, DIXDC1, DKK3, DLC1, DLX5, DMD, DMKN, DMPK, DMTN, DNAJA1, DNAJB4, DNAJC10, DNM1, DNPH1, DOCK8, DOK5, DPP7, DPT, DPY19L2, DPYSL2, DPYSL3, DSE, DSEL, DST, DSTN, DSTYK, DUSP1, DUSP26, DUSP6, DYNC1LI2, DYNLT1, DYRK2, EBF1, EBF2, ECH1, ECI2, ECM1, ECM2, ECRG4, EDIL3, EDNRA, EDNRB, EEF1B2, EEF1D, EFEMP1, EFHD1, EGFL6, EGFLAM, EGR1, EHBP1L1, EIF1AY, EIF2AK2, EIF3A, EIF3E, EIF4G2, EIF5B, ELL2, ELN, ELOVL5, EMCN, EMILIN1, EMP1, EMP2, EMP3, EMX2, ENAH, ENDOD1, ENO1, ENPP1, ENPP4, ENPP5, EPAS1, EPB41L2, EPHA2, EPHX1, EPS8, ERH, ERLEC1, ESAM, ESR1, ESYT1, ETAA1, ETF1, ETS1, ETS2, ETV1, ETV7, EYA1, F10, F2R, FABP3, FABP4, FABP5, FAHD2A, FAM107A, FAM107B, FAM114A1, FAM120A, FAM120AOS, FAM13C, FAM153A, FAM162B, FAM171B, FAM3C, FAM43A, FAM89B, FAP, FARP1, FAT3, FAXDC2, FBLN1, FBLN2, FBLN5, FBLN7, FBN1, FBXL22, FBXO2, FBXO32, FBXW5, FCGRT, FCHSD2, FDFT1, FERMT2, FGD4, FGF7, FGFR1, FGL2, FHL1, FHL2, FHL5, FIBIN, FILIP1, FILIP1L, FIS1, FKBP4, FKBP5, FKBP9, FLCN, FLNA, FLNB, FLNC, FMO2, FMOD, FN1, FNBP1, FNDC1, FOSB, FOXC1, FOXC2, FOXD2, FOXN3, FOXO3, FOXP1, FOXS1, FRK, FRMD3, FRMD4A, FRMD6, FRS2, FRY, FRZB, FST, FSTL1, FTL, FXYD5, FXYD6, FZD4, FZD7, G0S2, GABARAPL1, GABRA4, GADD45A, GADD45B, GADD45G, GALNT16, GAPDH, GAS1, GAS6, GAS7, GBP2, GDF10, GFRA1, GGT5, GHR, GINM1, GJA1, GJA4, GJC1, GKAP1, GLIPR1, GLIS1, GLIS2, GLRX5, GLS, GLT8D2, GLYR1, GMDS, GNA11, GNAI2, GNAQ, GNAS, GNG11, GOLGA2, GOLGA4, GOLIM4, GPC4, GPCPD1, GPM6B, GPNMB, GPR137B, GPR20, GPRC5C, GPX3, GPX4, GREB1L, GRIN2A, GRIP2, GRK5, GRN, GSC, GSN, GSTK1, GUCY1A2, GUCY1B1, GUK1, GXYLT2, GYPC, H2AZ2, H3-3B, H4C3, H6PD, HABP4, HACD1, HACD4, HADH, HAGH, HAND2, HAPLN3, HCFC1R1, HDLBP, HEBP2, HEG1, HES1, HES4, HEXA, HEXB, HEXIM1, HEY1, HEY2, HGF, HIC1, HIF3A, HIGD1A, HIGD1B, HIGD2A, HINT1, HIP1, HLA-B, HLA-C, HLA-E, HMCN2, HMG20B, HMGN3, HNMT, HOXD11, HPSE2, HRC, HRH2, HSBP1, HSD11B1, HSD17B6, HSDL2, HSP90B1, HSPA1A, HSPA8, HSPB1, HSPB6, HSPB7, HSPB8, HSPG2, HTRA1, HTRA3, ID1, ID2, ID4, IDH2, IER2, IER3, IFI16, IFI27L2, IFIT1, IFITM1, IFITM2, IFITM3, IFT81, IGF1, IGF1R, IGF2, IGFBP2, IGFBP3, IGFBP4, IGFBP5, IGFBP6, IGFBP7, IK, IL10RB, IL11RA, IL15RA, IL16, IL17D, IL1R1, IL32, IL34, IL6ST, ILF3, ILK, ING2, INHBA, INPP4B, INPP5A, INTS6, IQGAP1, IRAG1, IRS2, IRX3, ISLR, ISYNA1, ITGA1, ITGA3, ITGA7, ITGA8, ITGB5, ITGBL1, ITIH3, ITIH5, ITM2A, ITM2B, ITM2C, ITPR1, ITPRIPL2, JAG1, JAGN1, JCAD, JDP2, JPH2, JUN, JUNB, KALRN, KANK3, KAZN, KCNA5, KCNAB1, KCNE4, KCNJ8, KCNMA1, KCNMB1, KCTD12, KCTD16, KDSR, KIAA0040, KIAA0930, KIAA1217, KIAA1755, KIF13A, KIF1C, KIF5B, KITLG, KLF2, KLF4, KLF6, KLHL23, KLHL42, KLHL7, KPNB1, LAMA2, LAMA4, LAMB1, LAMC1, LAMP1, LAMP2, LAPTM4A, LAPTM4B, LARP1, LARP6, LBH, LDB3, LDHB, LDOC1, LEPR, LEPROT, LFNG, LGALS3, LGALS3BP, LGALSL, LGI4, LGMN, LHFPL2, LHFPL6, LIMA1, LIMCH1, LIMS2, LINGO1, LMCD1, LMO4, LMOD1, LOX, LOXL1, LPAR1, LPL, LPP, LRCH1, LRP1, LRP10, LRP6, LRRC10B, LRRC4B, LRRFIP1, LRRN4CL, LSP1, LTBP1, LTBP2, LTBP3, LTBP4, LUM, LY6E, LYNX1, MACF1, MACROD2, MAF, MAF1, MAFB, MAFG, MAL, MAML2, MAN1A1, MAN1C1, MANBAL, MAOB, MAP1A, MAP1B, MAP3K2, MAPK14, MAPRE2, MARCKS, MARK1, MATN2, MBNL1, MCAM, MCC, MCL1, MDK, MEF2C, MEF2D, METRN, METRNL, MFAP2, MFAP4, MFAP5, MFGE8, MGLL, MGP, MGST1, MGST2, MGST3, MICAL1, MICAL2, MIF, MKRN1, MLLT3, MLLT6, MMP14, MMP2, MMP23B, MOB2, MOCS1, MORF4L2, MPDZ, MPZL1, MRC2, MRGPRF, MRPL33, MRPS6, MRTFB, MSI2, MSRB2, MSRB3, MSX1, MT-CO1, MT-CO2, MT-CO3, MT-ND2, MT-ND4, MT-ND5, MT1A, MT1F, MT1X, MT2A, MTCH1, MTHFD2, MTURN, MTUS1, MXI1, MXRA5, MXRA7, MXRA8, MYC, MYDGF, MYH10, MYH11, MYH9, MYL11, MYL6, MYL9, MYLK, MYO10, MYO1B, MYO1E, MYO3A, MYO6, MYOC, MYOCD, MYOM1, MYOM2, MZT2A, MZT2B, NAA38, NACA, NAV1, NBEAL1, NBL1, NCAM1, NCK2, NCKAP5, NCS1, NDFIP1, NDRG2, NDUFA12, NDUFA7, NDUFB2, NDUFB7, NDUFC1, NDUFS5, NDUFS8, NEFM, NEGR1, NET1, NEURL1B, NEXN, NFASC, NFE2L2, NFIA, NFIB, NFIC, NFIX, NFKBIZ, NHERF2, NHSL2, NIBAN1, NID1, NINJ1, NIPSNAP2, NME4, NMRK2, NNMT, NOL3, NOTCH2, NOTCH3, NOX4, NPC2, NPEPPS, NPNT, NPR1, NPTN, NPY1R, NR2F2, NRGN, NRIP2, NRP1, NRP2, NRTN, NT5DC1, NT5DC2, NT5E, NTAN1, NTN4, NTNG1, NTRK2, NUCB1, NUCB2, NUDT4, NUMA1, NUMBL, NUPR1, NXPH3, OAF, OAZ2, OGN, OLFM2, OLFML1, OLFML2A, OLFML3, OMD, OPTN, OSBPL1A, OSMR, OSR1, OSR2, OSTC, OSTN, P4HA2, P4HA3, PABPC1, PAIP2, PALLD, PALM, PALMD, PAM, PAPSS2, PARVB, PAWR, PBXIP1, PCBP1, PCDH17, PCDH18, PCDH7, PCLO, PCOLCE, PCOLCE2, PCP4, PCP4L1, PCSK1N, PCSK7, PCYOX1, PDAP1, PDCD4, PDCL3, PDE1A, PDE3A, PDE4D, PDE4DIP, PDE5A, PDE8B, PDGFC, PDGFRA, PDGFRB, PDGFRL, PDIA3, PDIA6, PDK2, PDLIM1, PDLIM3, PDLIM5, PDLIM7, PDZRN3, PDZRN4, PEAK1, PEAR1, PEF1, PENK, PERP, PFDN5, PFKP, PFN1, PGAM1, PGAM2, PGF, PGM5, PGRMC1, PGRMC2, PHACTR2, PHGDH, PHIP, PHLDA1, PHLDA2, PHLDA3, PHLDB1, PHPT1, PI16, PIAS1, PICALM, PID1, PIK3R1, PIP5K1B, PITX1, PKIG, PKM, PLA2G2A, PLAAT3, PLAAT4, PLAC9, PLCB1, PLCE1, PLD3, PLEKHA5, PLEKHH2, PLEKHH3, PLEKHO1, PLIN2, PLK3, PLN, PLPP3, PLS3, PLSCR4, PLTP, PLXDC1, PLXDC2, PLXNC1, PMEPA1, PMP22, PNISR, PNMA1, PNPLA2, PNRC1, PODN, POGLUT3, POLR2E, POLR2J3, POPDC2, PPA1, PPDPF, PPIC, PPL, PPM1L, PPP1CA, PPP1CB, PPP1R12A, PPP1R12B, PPP1R12C, PPP1R14A, PPP1R14B, PPP1R15A, PPP1R16A, PPP1R1A, PPP1R3B, PPP1R3C, PPP2CB, PPP2R1A, PPP2R5A, PPP2R5E, PPP3CA, PRCP, PRDM16, PRDM6, PRDX4, PRELP, PREX1, PRICKLE1, PRKAR2B, PRKCA, PRNP, PROCR, PROS1, PRPH, PRPSAP1, PRR5, PRRX1, PRRX2, PRSS23, PRUNE2, PSAP, PSME1, PTCH1, PTCHD1, PTEN, PTGDS, PTGES2, PTGIS, PTHLH, PTK2, PTMA, PTN, PTP4A2, PTP4A3, PTPN11, PTPN13, PTPN3, PTPN9, PTPRA, PTPRF, PUM1, PXK, PYCARD, PYGB, QPRT, RAB11A, RAB11B, RAB13, RAB2A, RAB30, RAB31, RAB32, RAB3IL1, RAB5B, RABAC1, RABGAP1, RACK1, RAD23A, RAI14, RAI2, RALBP1, RALGPS2, RALY, RAMP1, RAMP2, RANBP3L, RAP1A, RAPGEF1, RARRES1, RARRES2, RASD1, RASGRP2, RASL11A, RASL12, RASSF2, RASSF3, RBFOX2, RBM24, RBM5, RBMS1, RBMS3, RBP1, RBP4, RBPMS, RBPMS2, RCAN2, RCN1, RCN3, RCSD1, RDX, RECK, REM1, RERG, RERGL, REV3L, RGCC, RGL1, RGS10, RGS12, RGS3, RGS5, RGS6, RGS7BP, RHBDF1, RHOA, RHOB, RHOBTB3, RHOC, RIC3, RIMKLB, RNASE4, RND3, RNF141, RNF152, RNF167, RNF213, ROCK1, RORB, RPL10, RPL10A, RPL11, RPL12, RPL13, RPL13A, RPL18, RPL18A, RPL19, RPL21, RPL22, RPL26, RPL28, RPL29, RPL30, RPL32, RPL34, RPL35, RPL35A, RPL36, RPL36A, RPL37, RPL39, RPL5, RPL6, RPL7A, RPL8, RPLP0, RPLP1, RPN2, RPS10, RPS12, RPS13, RPS15, RPS15A, RPS18, RPS19, RPS2, RPS23, RPS24, RPS26, RPS27A, RPS3, RPS3A, RPS4X, RPS4Y1, RPS5, RPS6, RPS7, RPS8, RPS9, RPSA, RRAD, RRAGA, RRAS, RRBP1, RTN1, RTN4, RXRA, RYR2, S100A10, S100A11, S100A13, S100A16, S100A4, S100A6, SAMD11, SAMHD1, SASH1, SAT1, SBDS, SBSPON, SCAF11, SCARA5, SCN4B, SCPEP1, SCRG1, SDCBP, SDF4, SDK1, SEC11C, SEC62, SEC63, SELENOM, SELENOP, SELENOW, SEMA5A, SERBP1, SERINC1, SERP1, SERPINE2, SERPINF1, SERPING1, SERPINI1, SERTAD4, SESTD1, SETBP1, SFRP1, SFRP2, SFRP4, SGCA, SGCD, SGCE, SH3BGR, SH3BGRL, SH3BGRL3, SH3BP2, SH3BP5, SH3GLB2, SH3KBP1, SH3PXD2B, SH3RF1, SHROOM3, SIM1, SIPA1L1, SIPA1L2, SIRAL2, SIX1, SKA2, SKAP2, SKIL, SKP1, SLC12A2, SLC16A4, SLC20A2, SLC22A3, SLC25A37, SLC25A4, SLC25A6, SLC26A2, SLC2A3, SLC2A4RG, SLC38A1, SLC38A2, SLC3A2, SLC44A1, SLC4A7, SLC5A3, SLC67A1, SLC6A8, SLC7A2, SLC8A1, SLFN5, SLIRP, SLIT2, SLIT3, SLMAP, SLPI, SMAD9, SMAP2, SMARCC2, SMIM14, SMIM19, SMIM3, SMOC1, SMS, SMTN, SNAPC2, SNAPIN, SNCG, SNRPA, SNTA1, SNTB1, SNTB2, SNX18, SNX29, SNX5, SNX9, SOCS1, SOCS2, SOCS3, SOD1, SOD2, SOD3, SORBS1, SORBS2, SORBS3, SORL1, SORT1, SOX4, SPAG9, SPARC, SPARCL1, SPATA20, SPATA6, SPATS2L, SPEG, SPOCK1, SPON2, SPPL3, SPRY1, SPRY2, SPTAN1, SPTBN1, SQSTM1, SREBF1, SRI, SRPX, SRPX2, SRSF7, SSBP3, SSC5D, SSH2, SSH3, SSNA1, SSPN, SSR3, SSTR2, ST3GAL4, ST3GAL5, ST6GALNAC6, STEAP4, STK38L, STMP1, STRAP, STXBP1, SULF1, SUMF1, SUN1, SUSD2, SUSD5, SVEP1, SVIL, SYNDIG1, SYNE1, SYNE2, SYNE3, SYNGR1, SYNM, SYNPO2, SYPL1, SYT1, TAGLN, TAGLN2, TBC1D1, TBC1D2B, TBC1D9B, TBL1X, TBL1XR1, TBX2, TBX3, TBX4, TBX5, TBXA2R, TCEA3, TCEAL1, TCEAL2, TCEAL3, TCEAL4, TCEAL9, TCF4, TCF7L1, TCF7L2, TDO2, TEAD1, TFPI, TGFB1, TGFB1I1, TGFBI, TGFBR1, TGFBR2, TGFBR3, TGM2, TGOLN2, THBS2, THBS4, THOC2, THRA, THSD4, THY1, TIMP1, TIMP2, TIMP3, TIMP4, TINAGL1, TIPE3, TJP2, TLCD2, TLE5, TLN1, TLN2, TM4SF1, TM7SF3, TMBIM1, TMC3, TMED10, TMEM106C, TMEM140, TMEM14A, TMEM176A, TMEM176B, TMEM181, TMEM183A, TMEM219, TMEM258, TMEM35A, TMEM38A, TMEM38B, TMEM43, TMEM47, TMEM51, TMEM54, TMOD1, TMSB10, TMSB4X, TMTC1, TMX4, TNC, TNFAIP2, TNFAIP6, TNFRSF1A, TNFSF10, TNNT3, TNPO1, TNRC6A, TNRC6B, TNS1, TNXB, TOB2, TOMM7, TOX2, TP53INP2, TPBG, TPD52L1, TPM1, TPM2, TPM3, TPM4, TPPP3, TPRG1L, TPST1, TPT1, TRAM1, TRAPPC1, TRIM2, TRIOBP, TSC22D1, TSC22D3, TSHZ2, TSKU, TSPAN12, TSPAN15, TSPAN18, TSPAN2, TSPAN4, TSPAN8, TSPO, TTC3, TTL, TTLL7, TTYH1, TUBA1C, TUBB, TUBB2A, TUBB4B, TUBB6, TULP4, TWIST1, TWIST2, TWSG1, TXNIP, TYMP, UACA, UAP1, UBA2, UBB, UBE2H, UBL3, UBTF, UBXN4, UBXN6, UQCR11, UQCRB, UQCRQ, UROD, USP22, USP53, UTRN, VAMP5, VASP, VAT1, VCAM1, VCAN, VCL, VEGFB, VEZF1, VGLL4, VIM, VIT, VPS13D, VPS29, VPS72, VSTM4, WASF2, WDR1, WFDC1, WFDC2, WFS1, WTIP, XG, XRN1, YAP1, YBX1, YIPF5, YME1L1, YWHAH, YWHAQ, YY1, ZBTB16, ZBTB44, ZBTB7C, ZCCHC24, ZEB1, ZEB2, ZFAND5, ZFHX3, ZFHX4, ZFP36, ZFP36L1, ZFP36L2, ZFYVE21, ZNF106, ZNF280D, ZNF292, ZNF385D, ZNF395, ZNF503, ZNF83, ZNG1A, ZYX

Column: 41467_2022_31950_MOESM13_ESM.xlsx-SKL2001_vs_NC_edgeR_diff-gene_id
Caption: increased, and the internal texture became invisible (Fig. 3e). In addition, a low dose (**10**)  Supplementary Dataset 10
Genes (1744): ABAT, ABCA3, ABCA6, ABCA7, ABCA9, ABCB1, ABCC9, ABCG1, ABHD10, ABHD3, ABHD6, ABI3BP, ABTB3, ACAN, ACAT2, ACER2, ACER3, ACHE, ACKR3, ACKR4, ACLY, ACSS2, ACSS3, ACVRL1, ADAM11, ADAM22, ADAMTS15, ADAMTS3, ADAMTS5, ADAMTS6, ADAMTS7, ADAMTSL1, ADAMTSL4, ADAMTSL5, ADCY5, ADCY7, ADGRB1, ADGRB2, ADGRL4, ADIRF, ADM2, ADRA2C, ADRB2, AEBP1, AFAP1L1, AFAP1L2, AFMID, AGAP2, AGFG1, AGPAT4, AGTPBP1, AGTR1, AHCYL2, AKNA, AKT1S1, ALCAM, ALDH1A1, ALDH3A1, ALDH3A2, ALG11, ALPL, ALS2CL, ALX1, AMPH, ANG, ANGEL1, ANGPT1, ANK1, ANKRD1, ANKRD34A, ANKRD44, ANKRD6, ANKRD9, ANKS1A, ANKS6, ANO8, ANOS1, ANP32A, ANXA10, AOX1, AP1S3, APBA1, APBA2, APBB1IP, APCDD1L, APLP1, APOE, APOL1, APOL3, AQP3, ARC, AREG, ARFGEF3, ARG2, ARHGAP42, ARHGAP45, ARHGDIB, ARHGEF26, ARHGEF28, ARHGEF37, ARID5A, ARL15, ARL5B, ARL6, ARMC5, ARMC6, ARMC7, ARMCX3, ARMCX4, ARMH4, ARRB1, ARRB2, ARRDC1, ARRDC4, ARSK, ARVCF, AS3MT, ASB1, ASB2, ASF1A, ASIC1, ASNSD1, ASPHD1, ASPHD2, ASPNAT, ASTN2, ATCAY, ATG16L2, ATP11A, ATP1A3, ATP1B1, ATP1B2, ATP2A3, ATP6V0A1, ATP6V0E2, ATRNL1, B3GALT1, B3GNT2, B4GALNT1, B4GALNT4, B4GALT4, BAHD1, BAIAP2L1, BBS7, BBX, BCAM, BCHE, BCKDHB, BCL7A, BCL9, BCORL1, BEX1, BEX2, BEX4, BEX5, BHMT2, BIK, BIRC3, BLTP3A, BMP2, BMP6, BRINP1, BRMS1L, BRSK1, BST2, BTBD3, BTN2A2, C11orf96, C17orf107, C1QL1, C1QL4, C1QTNF2, C1orf115, C22orf39, C2CD2L, C3orf70, C3orf80, C5orf24, C6orf141, C8orf88, CA11, CA13, CACHD1, CACNA1G, CACNA1H, CACNG4, CACNG7, CACNG8, CADM3, CADM4, CALB2, CALHM5, CAMK1D, CAMK2N2, CAMK4, CAMKMT, CAND2, CARD10, CARD11, CARD6, CARMIL1, CASKIN1, CASP8, CASP9, CAVIN2, CBR4, CBS, CBX4, CBX7, CBX8, CCDC102A, CCDC112, CCDC126, CCDC134, CCDC136, CCDC137, CCDC152, CCDC181, CCDC184, CCDC186, CCDC3, CCDC34, CCDC68, CCDC85A, CCDC85C, CCDC92, CCDC93, CCIN, CCL20, CCL28, CCL5, CCL7, CCL8, CCN1, CCN3, CCN5, CCNA1, CCND2, CCNG2, CD24, CD274, CD40, CD63, CD68, CD70, CD74, CD79B, CD81, CD83, CDA, CDC20, CDCP1, CDIP1, CDK5R2, CDKL2, CDKL5, CDKN2D, CDO1, CDON, CDRT4, CDS1, CDYL, CDYL2, CEACAM19, CEBPA, CEBPG, CELF2, CELF5, CELSR1, CELSR2, CELSR3, CEND1, CEP120, CEP126, CEP131, CERS1, CERS4, CERS6, CFB, CFI, CGRRF1, CHAC1, CHAC2, CHAF1B, CHAMP1, CHD5, CHD7, CHI3L2, CHKA, CHRD, CHRDL1, CHRM4, CHRNA3, CHST1, CHST15, CHST3, CHST6, CHSY3, CIB2, CILP2, CIMAP1B, CIPC, CISD1, CITED4, CKB, CLASP2, CLCA2, CLDN1, CLDN15, CLDN3, CLEC11A, CLEC16A, CLGN, CLIC2, CLIC6, CLSTN2, CLSTN3, CMKLR2, CMTM4, CMTM8, CNEP1R1, CNFN, CNN1, CNNM2, CNNM4, CNTFR, CNTN1, COL11A1, COL12A1, COL15A1, COL1A1, COL1A2, COL4A4, COL4A5, COL4A6, COL6A1, COL8A1, COL8A2, COL9A2, COL9A3, COMP, COMTD1, COQ3, CORO2A, CORO7, COX7A2L, CPA4, CPE, CPLX1, CPM, CPNE2, CPVL, CPXM1, CRACD, CREB5, CRIP2, CRISPLD1, CRISPLD2, CRLF1, CRMP1, CRTAC1, CRYAB, CRYZ, CSF1, CSF3, CSGALNACT1, CSRNP1, CSRP2, CST6, CSTA, CTSK, CTSS, CTXN1, CXADR, CXCL5, CXCL8, CYB561D1, CYFIP2, CYP1B1, CYP2J2, CYP2S1, CYP2U1, CYP51A1, CYP7B1, CYRIA, CYRIB, CYS1, CYTL1, DACT3, DAGLA, DAW1, DBI, DBNDD1, DBNDD2, DCAF12L2, DCHS1, DDIT4L, DDX43, DENND10, DENND11, DENND2C, DEPDC7, DEPP1, DEPTOR, DGCR6, DGKD, DGKE, DGKI, DHCR7, DIAPH3, DIPK1B, DIRAS1, DIRAS2, DIRAS3, DKK3, DLX2, DLX3, DLX4, DMGDH, DMKN, DMXL2, DNAJC12, DNAJC6, DNAL1, DNER, DNM1, DOCK3, DOCK6, DOCK9, DOK5, DOK6, DPT, DPYSL4, DRAXIN, DRP2, DSP, DTNB, DTX1, DTX4, DUSP22, DUSP23, DUSP3, DUSP4, DYNC1I1, E2F7, EBF4, EBI3, ECHDC3, ECRG4, EDIL3, EDN1, EEF1A2, EEFSEC, EFCAB14, EFEMP2, EFNA2, EFNA3, EFNA4, EFNB3, EFR3B, EGFL7, EGR1, EGR2, EGR3, EHD4, EHF, EHHADH, EIF4E3, EIF4EBP3, ELAVL3, ELFN1, ELFN2, ELOVL2, ELOVL3, ELOVL4, ELOVL6, EMB, EMC9, EMILIN2, EML5, EMP2, EMP3, ENOX1, ENPEP, ENPP2, ENPP4, ENPP5, ENTPD3, EPB41L4A, EPB41L4B, EPHA2, EPHA3, EPHB3, EPHB4, EPHB6, EPHX2, EPHX4, EPOR, EREG, ERF, ERICH5, ERMAP, ERMP1, ERO1B, ESYT3, ETNK2, ETV5, EVI2A, EVI2B, EXOSC6, EXTL1, EYA2, F10, F11R, F2RL1, F3, FABP3, FABP4, FABP5, FADS1, FADS2, FAM110A, FAM110B, FAM117A, FAM117B, FAM124A, FAM131A, FAM131C, FAM162B, FAM171A2, FAM171B, FAM234B, FAM241A, FAM241B, FAM43B, FAM50B, FAM89A, FANCL, FAP, FASN, FBLIM1, FBLL1, FBXL15, FBXL16, FBXL2, FBXO2, FBXO21, FBXO41, FBXO44, FCRLB, FDFT1, FDPS, FGD5, FGF10, FGF5, FGFR3, FGL2, FHIP1A, FHOD3, FIBCD1, FIBIN, FIGN, FITM2, FKBP1B, FKBP5, FKBP7, FLRT3, FLT1, FMN2, FMNL1, FNBP1L, FNDC1, FOSB, FOSL2, FOXC1, FOXD2, FOXF1, FOXL2, FOXM1, FOXO1, FOXP4, FOXQ1, FRAS1, FRZB, FSBP, FSD1, FSTL3, FUOM, FZD5, FZD8, G0S2, GAB2, GADD45B, GAL, GALNT10, GALNT13, GALNT14, GALNT15, GALNT16, GALNT18, GALNT3, GALNT6, GAP43, GAREM2, GATA2, GCFC2, GCHFR, GCLC, GCOM1, GDF1, GDF15, GDF5, GDF6, GEM, GGT1, GLCE, GLI1, GLRB, GLT8D2, GMCL1, GMPR, GNAI1, GNAL, GNAZ, GNB5, GNG7, GOLGA6L9, GOLGA8A, GOPC, GOT1, GP1BB, GPATCH11, GPC2, GPC4, GPHN, GPM6B, GPR137C, GPR153, GPR155, GPR157, GPR162, GPR3, GPR37, GPR39, GPR4, GPRASP1, GPRASP2, GPRIN1, GPX3, GREB1L, GREM2, GRID1, GRIK2, GRIN3B, GRK3, GRTP1, GSTM3, GTF2IRD2B, GTPBP8, GYG2, H1-0, H2AC8, H2BC11, H2BC12L, H2BC21, H2BC4, H3-7, H4C8, HACE1, HAPLN1, HAPLN4, HAUS7, HBEGF, HBQ1, HCAR1, HCN2, HDHD3, HDIP1, HECA, HEG1, HEPH, HERC5, HES1, HES4, HEYL, HHEX, HID1, HIVEP3, HLA-DRB1, HLX, HMGCR, HMGCS1, HMGN3, HMOX1, HMX3, HOXA11, HOXB13, HOXC13, HOXD13, HPSE, HSD11B1, HSD17B7, HSPA4L, HSPB6, HTR7, HYAL3, ICAM1, ICAM5, IDI1, IDO1, IER3, IFFO2, IFI27, IFI6, IFIH1, IFNGR2, IGDCC4, IGF1R, IGF2, IGFBP2, IGFBP3, IGFBP5, IGFBP6, IGLON5, IGSF8, IL11, IL13RA2, IL15RA, IL17RD, IL1A, IL1RAP, IL1RN, IL33, IL4I1, IL6ST, IL7R, INA, INHBA, INHBE, INMT, INPP1, INPP4B, INPP5F, INSIG1, INSR, INSYN1, INSYN2B, IQCJ-SCHIP1, IQSEC1, IQSEC2, IRAK1BP1, IRF1, IRF2BPL, ISL2, ISY1-RAB43, ISYNA1, ITGA6, ITGA7, ITM2A, ITM2C, ITPR1, ITPRIP, JADE3, JAG1, JAG2, JAM2, JMJD4, JMY, JPH1, JPH3, JPH4, JUNB, JUP, KATNAL1, KATNB1, KCNB1, KCND1, KCND2, KCNE4, KCNF1, KCNG1, KCNH3, KCNJ4, KCNJ8, KCNK1, KCNK15, KCNK6, KCNMB4, KCNN1, KCNS2, KCNS3, KCNT2, KCTD14, KCTD15, KCTD16, KDM4C, KDM7A, KHDC1, KHDRBS3, KIAA0319, KIAA1217, KIAA1549, KIAA1671, KIF13B, KIF16B, KIF17, KIF1A, KIF21A, KIF22, KIF3C, KIF5C, KIFC2, KIRREL2, KLF10, KLF4, KLHDC10, KLHL24, KLHL25, KLHL26, KLHL28, KLHL36, KLHL42, KLHL8, KNDC1, KREMEN1, KRT18, KRT34, KSR1, KYNU, L1CAM, L3MBTL3, LACC1, LAMP3, LBH, LBP, LCA5, LDB2, LDHD, LDLR, LDLRAD3, LDOC1, LEPR, LEPROTL1, LFNG, LGALSL, LGR4, LIF, LIG4, LIN52, LIN7A, LMCD1, LMTK2, LMTK3, LNPEP, LNX2, LOC102724428, LONRF2, LONRF3, LOX, LPAR3, LPIN1, LRBA, LRCH2, LRFN1, LRFN5, LRP4, LRRC1, LRRC15, LRRC2, LRRC20, LRRC24, LRRC3, LRRC49, LRRC4B, LRRC61, LRRC75A, LRRC8B, LRRC8C, LRRC8E, LRRCC1, LRRN1, LRRN3, LSS, LTBP4, LTK, LURAP1, LY75, LY75-CD302, LYN, LYNX1, LYPD1, LYPD3, LYSMD3, LYSMD4, LZTS3, MAB21L1, MACROD1, MAF, MAFG, MAGEE1, MAGEH1, MAGEL2, MAMDC2, MAML3, MAOA, MAOB, MAP1S, MAP2, MAP3K10, MAP3K13, MAP3K8, MAP3K9, MAP4K2, MAP7, MAP9, MAPK8IP1, MAPK8IP2, MAPRE2, MAPRE3, MARCHF4, MARCHF9, MAST1, MAST3, MATCAP1, MB21D2, MBOAT2, MCAM, MCM2, MCOLN3, MDK, MELTF, MEOX1, MEOX2, MERTK, MEST, METTL15, MEX3A, MFAP3L, MGARP, MGAT3, MGAT5, MGST2, MIDEAS, MINAR1, MINDY1, MIS12, MKX, MLF1, MLLT11, MMAB, MME, MMEL1, MMP1, MMP15, MMP16, MMP2, MMP24, MMP3, MOAP1, MREG, MRFAP1, MSANTD4, MSI1, MSMO1, MSRB3, MSTN, MSX2, MT1G, MT1M, MTARC2, MTMR4, MTURN, MVD, MVK, MXI1, MXRA5, MYBL1, MYC, MYLIP, MYO1D, MYOC, MYOF, MYORG, MYZAP, N4BP3, NAA40, NAAA, NACAD, NAP1L2, NAP1L3, NAP1L5, NBEA, NCAM2, NCCRP1, NCOA7, NDNF, NDRG4, NDST1, NDUFA5, NECTIN1, NEFH, NEGR1, NES, NET1, NEU3, NEURL1B, NFASC, NFE2L3, NGEF, NHSL2, NHSL3, NIBAN2, NIPAL1, NIPAL3, NIPAL4, NIPSNAP1, NKX6-1, NLGN1, NLGN3, NMB, NMI, NMNAT2, NMRK1, NNAT, NOL4L, NOVA2, NOXA1, NPAS1, NPM2, NPNT, NPR1, NPR3, NPTX2, NPTXR, NPW, NR0B1, NR4A1, NRCAM, NREP, NRGN, NRIP3, NRP2, NRTN, NSDHL, NSG1, NT5E, NTN1, NTN4, NUAK1, NUDT1, NUDT10, NUDT11, NXPE3, NXPH4, NYAP1, OAS1, OASL, OBSCN, OCIAD2, OCLN, ODAD2, OGDHL, OLFM1, OLFM2, OLFML1, OLFML2A, OPLAH, OSBP2, OSBPL10, OSBPL6, OSTN, OTUB2, OTULINL, P2RY1, P3H2, P4HA3, PABIR2, PABPC4L, PACC1, PAK3, PALD1, PAPLN, PAQR3, PAQR4, PAQR5, PARD6B, PARD6G, PARM1, PAWR, PBLD, PCBP3, PCBP4, PCDH10, PCDH7, PCDH9, PCDHB10, PCDHB13, PCDHB14, PCDHB15, PCDHB16, PCDHB2, PCDHB4, PCDHB5, PCDHB7, PCDHB8, PCDHGA10, PCDHGA11, PCDHGA12, PCDHGA6, PCDHGA9, PCDHGB6, PCDHGC3, PCDHGC5, PCSK1, PCSK1N, PCYT2, PDE1A, PDE1C, PDE3A, PDE4A, PDE4B, PDE6D, PDE7B, PDE8B, PDE9A, PDGFD, PDK3, PDK4, PDLIM3, PDP1, PDPK1, PDPN, PDZD4, PECR, PENK, PEX11A, PGAP1, PGAP4, PGBD5, PGF, PGM2L1, PHACTR4, PHETA1, PHETA2, PHF21A, PHLDA3, PHLDB3, PHYHIP, PI16, PI3, PIANP, PIEZO2, PIGH, PIK3CB, PIK3CD, PIK3R3, PIM2, PIM3, PITPNC1, PITPNM1, PITPNM3, PITX3, PKIA, PKN3, PLA1A, PLA2G12A, PLA2G4A, PLA2R1, PLAAT3, PLAAT4, PLAUR, PLCE1, PLCL1, PLD6, PLEK2, PLEKHA1, PLEKHA5, PLEKHA6, PLEKHB1, PLEKHG5, PLEKHH2, PLEKHH3, PLEKHM3, PLPP2, PLPPR3, PLS1, PLXDC2, PM20D2, PMAIP1, PMEPA1, PMP22, PNMA2, PNMA6A, PNMA8A, PODXL2, POFUT3, POGLUT2, POLR3G, POMGNT2, POSTN, PPARGC1A, PPARGC1B, PPFIA4, PPIP5K1, PPM1E, PPM1H, PPM1J, PPM1K, PPM1L, PPP1R13B, PPP1R13L, PPP1R26, PPP2R2C, PPP2R5B, PPP4R4, PRAG1, PRDM1, PRELP, PREX1, PRKAA2, PRKAR2B, PRKX, PROB1, PROSER2, PRR11, PRR5, PRR5L, PRRG4, PRRT3, PRSS23, PRSS3, PRXL2A, PSD, PSIP1, PSMB10, PSPN, PTGDR, PTGER3, PTGFRN, PTGS1, PTH1R, PTHLH, PTK2B, PTN, PTPDC1, PTPN3, PTPN4, PTPRD, PTPRN, PTPRN2, PTPRO, PTPRU, PURG, PXYLP1, QPCT, QPRT, QRICH2, RAB11FIP1, RAB11FIP4, RAB11FIP5, RAB15, RAB20, RAB29, RAB31, RAB33B, RAB38, RAB39B, RAB3A, RAB3B, RAB3D, RAB40B, RAB6B, RAB9B, RAC2, RAC3, RADX, RAET1G, RAI2, RALGAPA1, RALGAPA2, RAMP1, RAP1GAP, RAPH1, RARA, RASA4, RASA4B, RASD1, RASD2, RASL12, RASSF2, RAVER2, RBM24, RBP4, RBPMS2, RCAN1, RCAN3, RCOR2, RDH5, REEP2, REEP6, REL, RELL2, RELT, REM1, RFLNB, RFTN2, RFXAP, RGCC, RGL1, RGL3, RGS12, RGS20, RGS4, RHBDL2, RHOF, RHPN2, RIGI, RIMS3, RIMS4, RIN2, RMND5A, RNASE4, RND2, RNF112, RNF122, RNF128, RNF144A, RNF145, RNF152, RNF157, RNF175, RNF180, RNF24, RNF44, ROBO3, ROR2, RPP25, RPS10-NUDT3, RPS17, RRAGD, RSAD1, RSPO1, RTBDN, RTN2, RTN4RL1, RTN4RL2, RUBCN, RUNDC3A, RUNDC3B, RUNX2, S100A10, S100A3, SAA1, SACK1G, SALL2, SAMD11, SAMD12, SAMD14, SAMD5, SAR1A, SATB1, SBSN, SCAI, SCAMP5, SCD, SCD5, SCG2, SCG5, SCN1B, SCN9A, SDC2, SDCBP, SDHAF3, SDK2, SECTM1, SEL1L3, SELENOP, SEMA3E, SEMA3F, SEMA4F, SEMA4G, SEMA5A, SEMA6B, SEMA6C, SEPTIN3, SEPTIN5, SEPTIN6, SERPINB2, SERPINB9, SERPING1, SERPINH1, SERPINI1, SESN3, SETSIP, SEZ6L2, SFMBT2, SFRP1, SFRP2, SFRP4, SGCD, SGIP1, SH2B2, SH2D5, SH3BGRL2, SH3GL2, SH3GL3, SHC2, SHC4, SHF, SHISA3, SHTN1, SIM1, SIM2, SINHCAF, SIRAL2, SLC16A6, SLC17A7, SLC18A3, SLC22A17, SLC22A3, SLC22A31, SLC22A4, SLC23A2, SLC25A12, SLC25A23, SLC25A27, SLC25A29, SLC25A30, SLC25A4, SLC25A42, SLC26A2, SLC27A2, SLC27A6, SLC29A1, SLC29A2, SLC29A4, SLC2A13, SLC35D4, SLC35F2, SLC35G1, SLC36A1, SLC38A4, SLC44A3, SLC45A1, SLC45A3, SLC45A4, SLC4A11, SLC4A3, SLC67A2, SLC68A1, SLC6A17, SLC7A11, SLC7A14, SLC7A4, SLC8A2, SLC9A5, SLFN11, SLFN5, SLIT3, SLITRK4, SLPI, SMAD6, SMAD9, SMC4, SMIM1, SMIM10L2A, SMIM10L2B, SMIM43, SMO, SMOC1, SNAI1, SNAP25, SNAPC1, SNPH, SNX12, SNX15, SNX16, SNX24, SORCS2, SORL1, SORT1, SOWAHC, SOX8, SOX9, SPAG1, SPATA2L, SPEG, SPICE1, SPIN4, SPINK13, SPINT1, SPOCK3, SPON1, SPON2, SPRED3, SPRN, SPRY1, SPTBN2, SPTBN4, SPTLC3, SQLE, SRGN, SRPRB, SRPX2, SRRM3, SRSF12, SRXN1, SSH2, ST6GALNAC2, ST8SIA4, STAC2, STARD10, STAT4, STAU2, STC1, STC2, STEAP3, STK26, STK32B, STK4, STMN1, STMN2, STMN3, STX11, STX1B, SULF2, SULT1A1, SUSD2, SUSD3, SUSD6, SVEP1, SVIP, SYCE1L, SYN1, SYNE2, SYNGR1, SYNGR2, SYNGR3, SYNJ1, SYNM, SYNPO, SYPL2, SYT1, SYT11, SYT12, SYT7, SYTL2, SYTL4, SYTL5, SZRD1, TAB2, TAC1, TACSTD2, TAMALIN, TAPBPL, TARS3, TBC1D19, TBC1D22B, TBX5, TBXA2R, TCEAL2, TCEAL5, TCF7L2, TDRP, TEC, TEF, TENM1, TENM3, TENM4, TENT5A, TENT5C, TFB1M, TGFBR1, TGIF2, THEMIS2, TIMP3, TIMP4, TINAGL1, TIPE1, TK1, TLCD1, TLCD4, TLE2, TMC6, TMC7, TMCC2, TMEFF1, TMEFF2, TMEM121, TMEM130, TMEM132A, TMEM132B, TMEM14A, TMEM151A, TMEM170B, TMEM176B, TMEM200C, TMEM230, TMEM25, TMEM255A, TMEM255B, TMEM35A, TMEM38A, TMEM59L, TMEM63C, TMEM74B, TMEM86A, TMEM97, TMOD1, TMPO, TMSB15A, TMT1B, TNC, TNFRSF10C, TNFRSF21, TNFSF13B, TNFSF14, TNFSF9, TNNT1, TNRC6C, TOM1L1, TOMM6, TP53I11, TPBGL, TPPP, TPPP3, TPTEP2-CSNK1E, TRABD2B, TRAF1, TRAF4, TRAM1L1, TRERF1, TRIB3, TRIM14, TRIM22, TRIM36, TRIM46, TRIM58, TRIM59, TRIM6, TRO, TSHZ2, TSPAN11, TSPAN13, TSPAN15, TSPAN2, TSPAN7, TSPAN8, TTBK2, TTC23, TTC39B, TTC9, TTLL7, TTYH2, TUBB2A, TUBB2B, TUBB4A, TUFT1, TXNDC16, TYMP, UBE2T, UBFD1, UCN, ULBP1, ULBP2, UNC13A, UNC13B, UPK3BL1, USP18, USP54, UVSSA, VANGL2, VASH1, VCAM1, VCAN, VEGFC, VIM, VIT, VLDLR, VPS37D, VSIG10L, VSIR, VSTM2L, VSTM4, VWA1, VWA5A, VWCE, WDR47, WDR86, WHRN, WNT11, WNT16, WNT2, WTAP, WWC1, YJEFN3, YY2, ZBED3, ZBTB18, ZBTB20, ZBTB42, ZBTB46, ZC2HC1A, ZC3H12B, ZC4H2, ZCCHC12, ZDHHC13, ZFAND4, ZFP3, ZFPM1, ZFTA, ZFYVE28, ZHX1, ZHX2, ZMYND8, ZNF10, ZNF133, ZNF195, ZNF205, ZNF227, ZNF365, ZNF420, ZNF440, ZNF48, ZNF483, ZNF549, ZNF552, ZNF560, ZNF641, ZNF649, ZNF69, ZNF70, ZNF711, ZNF784, ZNF808, ZNF841, ZNF853, ZNF892, ZNRF3, ZSCAN16, ZSCAN23, ZSCAN30, ZSWIM5, ZSWIM6
